Gene lists read by software from the paper's tables and supplementary files (Rummagene). Names were converted to human gene symbols, whatever the organism studied; row order is not kept.

Genes (8): CYP2C19, CYP3A4, GSTM1, GSTP1, GSTT1, NAT2, SULT1A1, UGT1A6
Column: fgene-03-00258.nxml--Gene
Caption: Significant associations, with p < 0.05 or 95% confidence interval not including **1**  Polymorphisms in phase I and II enzymes associated with breast cancer riskCYP2C19UGT1A6GSTM1GSTT1GSTP1CYP3ASULT1A1Therapy Related Breast Cancer Risk (2010)Susceptibility for Menopausal HormoneNAT2

Paper: PMC3508624
